Paper: PMC4727448
Source: Rummagene, which extracts columns of genes from supplementary tables. Genes are given as human symbols even where the study used another organism, and not in the table's order.

Column: v1.xml-Table_1-Gene_names
Genes (58): AQP1 ATAD2 ATP6AP1 AURKB CCNA2 CCNB1 CDK1 CENPF CEP55 CPM DNMT1 ECT2 FANCD2 FEN1 FLOT1 FLOT2 HELLS HMGB1 HMGB2 HMGB3 IQGAP3 KIF20A KIF20B KIF22 KIF2C KIF4A KIFC1 KPNA2 LASP1 MCM5 MKI67 NCAPD3 NCAPG2 NT5E PCNA PDCD4 PLAU PLK1 POLD1 PRC1 RFC3 RFC4 RFC5 RPA1 RPA2 RPA3 SHCBP1 SMC2 SMC4 SMTN TCIRG1 TEX30 TMPO TOP2A TP53 TPX2 VRK1 WDHD1

Column: v1.xml-Table_2-Gene_names
Genes (63): AQP1 ATAD2 ATP6AP1 ATP6V0A1 ATP6V0D1 ATP6V1D AURKB CCNA2 CCNB1 CDK1 CENPF CEP55 CPM DNMT1 ECT2 FANCD2 FEN1 FLOT1 FLOT2 HELLS HMGB1 HMGB2 HMGB3 IQGAP3 KIF20A KIF20B KIF22 KIF2C KIF4A KIFC1 KPNA2 LASP1 MCM5 MKI67 NCAPD3 NCAPG2 NT5E PCNA PDCD4 PLAU PLK1 POLD1 PRC1 RACGAP1 RFC3 RFC4 RFC5 RPA1 RPA2 RPA3 SHCBP1 SMC2 SMC4 SMTN TCIRG1 TEX30 TMEM50A TMPO TOP2A TP53 TPX2 VRK1 WDHD1
